Paper: PMC11118424 (part 2 of 10)
Source: Rummagene, which extracts columns of genes from supplementary tables. Genes are given as human symbols even where the study used another organism, and not in the table's order.

Column: media-1.xlsx-DAPs-Gene_Name_3
Genes (2205): A2M AADAT AAK1 AASDH ABAT ABCA5 ABCB10 ABCC12 ABCC4 ABCC8 ABHD10 ABHD14B ABHD2 ABHD3 ABI3 ABI3BP ABLIM2 ACADL ACHE ACO2 ACOT1 ACOX2 ACSBG1 ACSS1 ACTN1 ACTN2 ACTR3B ACVR1C ACYP2 ADA2 ADAM11 ADAMTS1 ADAMTSL3 ADAP1 ADCK1 ADCK5 ADCY1 ADCY8 ADCY9 ADCYAP1R1 ADD2 ADGRA1 ADGRB1 ADGRB2 ADGRB3 ADGRG1 ADGRL1 ADH1A ADH1B ADH5 ADPRH ADSL AEBP1 AFF4 AFG2B AFG3L2 AGK AGO3 AGPAT4 AGRN AHNAK AIF1 AIFM1 AIFM3 AIMP2 AJAP1 AJM1 AK1 AK9 AKAP19 AKAP5 AKR1C1 AKR1C3 AKR7A2 ALAD ALCAM ALDH1L2 ALDH9A1 ALG8 ALOX5 AMIGO1 AMOTL2 ANK2 ANKRD12 ANKRD13C ANKRD13D ANKRD24 ANKRD35 ANKRD45 ANKS1B ANO3 ANO5 ANO6 ANP32A ANTXR2 ANXA1 ANXA2 ANXA5 AOX1 AP1B1 AP2A1 AP2A2 AP2B1 AP2M1 AP2S1 AP3B2 AP3D1 AP3M2 AP3S1 APBB1IP APCS APEX1 APLNR APOC1 APOE APOO APRT AQP4 ARFGAP1 ARFIP2 ARG2 ARHGAP17 ARHGAP26 ARHGAP29 ARHGAP32 ARHGAP33 ARHGAP4 ARHGAP44 ARHGAP6 ARHGDIB ARHGEF10 ARHGEF37 ARHGEF5 ARHGEF9 ARIH2 ARL5B ARL6IP4 ARPC1B ARPC5 ARPP19 ARVCF ARX ASAH1 ASAP1 ASAP3 ASCC2 ASH2L ASIC2 ASNS ASPH ASPHD2 ASPNAT ASRGL1 ASS1 ASTN1 ATAD1 ATAD3A ATCAY ATG2B ATG9A ATL2 ATL3 ATP11B ATP23 ATP2A1 ATP2A2 ATP2A3 ATP2B1 ATP2B2 ATP2B3 ATP5F1B ATP5F1D ATP5F1E ATP5IF1 ATP5ME ATP5MF ATP5MG ATP5MJ ATP5PB ATP5PD ATP5PF ATP6AP1 ATP6V0A1 ATP6V0A2 ATP6V0C ATP6V0D1 ATP6V1B2 ATP6V1C1 ATP6V1D ATP6V1E1 ATP6V1F ATP6V1G2 ATP6V1H ATPAF1 AUTS2 AVL9 B2M B3GALNT1 B3GALT1 B3GALT6 B4GALNT1 BAG3 BAIAP2 BANF1 BASP1 BAZ2B BBLN BBOX1 BBS2 BBS9 BCAM BCAR3 BCKDK BDH2 BEGAIN BET1L BLNK BLVRB BMP2K BMPER BMPR1A BNIP1 BNIP3 BOLA2 BOLA3 BRD10 BRD2 BRD7 BRI3BP BRINP1 BRINP2 BROX BRPF1 BSCL2 BSN C15orf40 C1QA C1QB C1QBP C1QC C1QL2 C1QL3 C1QTNF5 C1orf167 C4A C4B C5AR1 C6orf120 C6orf136 C9orf72 CA10 CA13 CACHD1 CACNA1E CACNA2D1 CACNA2D3 CACNB1 CACNB2 CACNB3 CACNB4 CACNG2 CACNG3 CACNG8 CACUL1 CADM2 CADM3 CADPS CADPS2 CALCRL CALD1 CAMK1G CAMK2A CAMK2B CAMK2N1 CAMK2N2 CAMK4 CAMKK2 CAMSAP3 CAP2 CAPG CAPN2 CAPNS1 CAPS CARD8 CARHSP1 CARMIL2 CASKIN1 CASP7 CASP8 CAVIN1 CBARP CBFB CBLN2 CBLN4 CBX1 CBX3 CBX5 CCDC12 CCDC177 CCDC28B CCDC51 CCDC85B CCDC86 CCDC90B CCDC92 CCT7 CD109 CD151 CD163 CD180 CD209 CD320 CD34 CD44 CD47 CD74 CDH10 CDH11 CDH13 CDH18 CDH20 CDH5 CDH8 CDH9 CDK19 CDK2 CDK5R1 CDK5RAP2 CDKL5 CDKN1B CDKN1C CDKN2C CELF3 CELF5 CELF6 CEMIP CEND1 CENPC CENPV CEP104 CEP162 CEP170B CEP192 CEPT1 CERS1 CERT1 CETN3 CFAP418 CFD CGGBP1 CGNL1 CHCHD3 CHCHD4 CHCHD6 CHGB CHLSN CHST6 CHST7 CHSY1 CIB1 CISD1 CIT CKMT1A CKMT2 CLCN2 CLCN7 CLDN10 CLEC2L CLIC1 CLIC2 CLK1 CLK2 CLN6 CLTA CLTB CLTC CLTCL1 CLU CLVS1 CLVS2 CMBL CMC1 CNBP CNDP2 CNGA3 CNIH3 CNKSR2 CNN2 CNN3 CNNM1 CNR1 CNTN1 CNTN3 CNTN4 CNTN6 CNTNAP5 CNTRL COA5 COA6 COA7 COBLL1 COL11A1 COL14A1 COL15A1 COL18A1 COL1A1 COL1A2 COL23A1 COL25A1 COL3A1 COL4A1 COL4A2 COL4A4 COL4A6 COL5A2 COL6A1 COL6A2 COL6A3 COLEC12 COLGALT1 COLGALT2 COMT COMTD1 COPE COPZ1 COQ10B COQ3 COQ7 CORO1A CORO1B CORO2A CORO6 COTL1 COX19 COX20 COX4I1 COX5A COX5B COX6B1 COX6C COX7A2 COX7A2L COX7B COX7C COX8A COXFA4 CPEB3 CPLX1 CPLX2 CPNE3 CPNE5 CPNE9 CPT1C CRABP1 CRACDL CRBN CREG2 CRLF1 CRNKL1 CRYL1 CS CSMD2 CSRP1 CSRP2 CTBP1 CTBP2 CTCF CTHRC1 CTSB CTSC CTSS CTSZ CYBA CYBB CYC1 CYCS CYP20A1 CYP27A1 CYP46A1 CYP4F11 CYP4F2 CYP4F3 CYP4X1 CYRIB CZIB DAB2 DAB2IP DAD1 DAGLA DAP3 DBF4B DBI DBN1 DCAF7 DCN DCTD DDAH2 DDB2 DDN DDX17 DDX41 DDX56 DEF8 DENND1C DERA DES DFFA DGKB DGKD DGKE DGKH DGKQ DGKZ DHX36 DIDO1 DLAT DLD DLG2 DLG3 DLG4 DLGAP1 DLGAP2 DLGAP3 DLGAP4 DLST DMXL2 DNAJB9 DNAJC11 DNAJC19 DNAJC5 DNAJC8 DNAL1 DNM1 DNM1L DNMBP DOC2B DOCK2 DOCK8 DOK3 DPH6 DPP10 DPP6 DPY19L4 DPYD DTNA DTNB DTNBP1 DTX3L DUSP14 DYNC1I2 DYNC2LI1 DYNLT2B EARS2 ECHDC1 EEF1A2 EFEMP1 EFNA3 EFR3B EGFR EHD3 EHMT2 EIF1AY EIF2D ELFN1 ELFN2 ELK1 ELMOD1 ELOF1 ELOVL5 EMB EMC10 EMC2 EMC4 EMILIN1 EMILIN2 EML3 EML6 ENC1 ENDOD1 ENGASE ENOX2 ENSA ENTPD2 ENTPD3 EPB41L2 EPB41L4B EPHA4 EPHB6 EPHX4 EPN1 EPPK1 EPS15 EPS8L2 ERBB4 ERBIN ERC2 ERCC4 ERH ERLEC1 ERLIN1 ERLIN2 ERMP1 ERO1A ERO1B ESD ESPL1 ETFB EVI5L EXOG EXOSC6 EXTL3 EZR F13A1 F3 F9 FABP5 FABP7 FADS6 FAHD1 FAM114A1 FAM135A FAM162A FAM162B FAM163B FAM171A2 FAM199X FAM217B FAM234A FAM234B FAM241B FAM50A FAM50B FAM76B FAM81A FARSA FARSB FASTKD4 FAT3 FBLIM1 FBLN1 FBLN5 FBN1 FBN2 FBP1 FBP2 FBXL16 FBXL19 FBXL7 FBXO41 FBXO45 FCER1G FCGBP FCGR1A FCGR3A FDX2 FDXR FEM1A FEN1 FERMT3 FGD6 FGF12 FGF14 FGL2 FHIP1B FHL1 FIG4 FKBP1B FKBPL FLNA FLNB FLNC FLRT2 FLT1 FMOD FNDC10 FNTA FOLR2 FRG1 FRMD5 FRMPD1 FRRS1L FRS3 FRYL FRZB FSTL1 FTL FUBP3 FXYD6 G2E3 GAB1 GABBR1 GABBR2 GABPA GABRA1 GABRA2 GABRA4 GABRA5 GABRB1 GABRB2 GABRB3 GABRD GABRG2 GALK1 GALM GALNT7 GALNT9 GALT GAP43 GAPDH GBP1 GBP2 GBP4 GCHFR GCLM GDAP1 GDAP1L1 GDF10 GFAP GFOD1 GFRA2 GFUS GGA1 GGT7 GID4 GIMAP1 GIMAP5 GJA1 GJB6 GK GK2 GLCCI1 GLRA3 GLRX2 GLRX5 GLS GLS2 GM2A GMFG GMPR GNA13 GNA15 GNAQ GNB5 GNG12 GNG13 GNG3 GNG8 GOLPH3L GON4L GOT2 GPAA1 GPNMB GPR158 GPR180 GPR34 GPRC5B GPRIN1 GPRIN3 GPT GRAMD1C GRAMD2B GRB2 GRIA1 GRIA2 GRIA3 GRIA4 GRID2 GRIK5 GRIN1 GRIN2A GRIN2B GRIN2D GRIP1 GRIPAP1 GRK2 GRK3 GRK5 GRM2 GRM3 GRM7 GRN GSG1L GSK3B GSKIP GSN GSTA4 GSTP1 GTF2I GTF3C3 GUCY1A2 GUCY1B1 GYG1 GYG2 H1-0 H1-1 H1-10 H1-2 H1-4 H1-5 H2AC21 H2AC7 H2AX H2AZ2 H2BC17 H2BC9 H3-3A H3C15 H4C1 H6PD HACL1 HADHB HAPLN4 HAVCR2 HCCS HCN1 HCN3 HDGF HEPACAM HERPUD1 HGF HHIPL1 HIKESHI HK1 HK2 HK3 HKDC1 HLA-DMB HLA-DPA1 HLA-DRA HLA-DRB3 HLA-G HMGA1 HMGB1 HMGB2 HMGN2 HNMT HNRNPA2B1 HNRNPF HNRNPH1 HNRNPU HOGA1 HOMER1 HOMER2 HOOK1 HOPX HP1BP3 HPCA HPCAL1 HPRT1 HPS1 HS1BP3 HSD17B10 HSD17B7 HSD3B7 HSPA1L HSPA2 HSPB1 HSPB6 HSPB8 HTATSF1 HTR1B HTR2A HTRA1 HVCN1 HYCC2 IARS1 ICA1 ICAM1 ICAM5 IDH1 IDH3A IDH3G IFI30 IFI35 IFT140 IGFBP5 IGLON5 IGSF1 IGSF21 IGSF9B IL17D IL4I1 ILDR2 IMMP2L IMMT IMPDH1 IMPDH2 ING1 INPP5A INPP5J IQGAP1 IQGAP2 IQSEC2 IQSEC3 IRAK1 ISCU ISOC1 ITGA2 ITGA3 ITGA6 ITGA7 ITGA9 ITGAL ITGAX ITGB1 ITGB3 ITGB4 ITIH5 ITM2C ITPKA ITPKB ITPKC ITPR1 ITPR2 ITPRID2 ITSN1 ITSN2 IWS1 JPH1 JPH3 KALRN KANK1 KANK2 KAT6B KBTBD2 KCNB1 KCNB2 KCND3 KCNIP4 KCNJ10 KCNJ3 KCNJ4 KCNJ6 KCNJ9 KCNMB4 KCNN2 KCNN3 KCNQ2 KCNQ3 KCNQ5 KCTD16 KDM5A KDM5D KDSR KEAP1 KGD4 KIAA0513 KIAA1549 KIAA1549L KIF13B KIT KLHDC10 KLHL3 KLHL7 KNDC1 KNOP1 KPNA2 KRT14 KTN1 KYNU L1CAM L3HYPDH LACTB2 LAIR1 LAMA1 LAMB2 LAMC1 LAMP1 LAMP2 LAMP5 LAMTOR3 LAMTOR5 LBR LCP1 LDHA LEMD2 LENG1 LETM1 LETMD1 LFNG LGALS3 LGALS9 LGALSL LHPP LIMA1 LIMS1 LINGO1 LINGO2 LIPA LLGL1 LMNA LMNB1 LMO7 LMOD1 LMTK2 LMTK3 LONP1 LONRF2 LPCAT1 LPCAT3 LPCAT4 LPIN1 LPP LRATD1 LRFN1 LRFN2 LRFN3 LRFN4 LRFN5 LRIG1 LRPPRC LRRC1 LRRC3B LRRC4 LRRC4C LRRC7 LRRC73 LRRC75A LRRK1 LRRTM1 LRRTM2 LRRTM3 LRRTM4 LRTM2 LRTM3 LSM10 LSP1 LTBP1 LTF LUC7L2 LUC7L3 LY6H LYAR LYN LYRM4 LYSMD1 LYSMD2 LYVE1 LZIC LZTS1 LZTS3 MACIR MADD MAFG MAFK MAN2B2 MANEAL MAOB MAP1B MAP2 MAP3K10 MAP3K20 MAP3K6 MAP6 MAP9 MAPKAP1 MAPRE3 MAPT MARCKSL1 MASP1 MAST1 MATK MATN2 MAZ MBD1 MCC MCFD2 MCRIP2 MCTP1 MCTP2 MCU MDGA1 MDGA2 MDH2 MDK ME3 MEAF6 MECP2 MECR MEN1 MEST METTL14 MFN2 MFSD6 MGAT5 MGLL MGP MGST1 MGST2 MGST3 MICALL1 MICALL2 MICU3 MID1IP1 MIEF1 MIGA1 MIGA2 MIMS1 MITD1 MKKS MKNK1 MLC1 MLIP MLLT11 MORF4L1 MORF4L2 MPC2 MPG MPPED2 MPST MPZ MRE11 MRFAP1 MRGPRF MRNIP MROH1 MRPL37 MRPS34 MRPS5 MSH6 MSI1 MSL1 MSN MSR1 MT-ATP6 MT-CO2 MT-CYB MT-ND1 MT-ND2 MT-ND4 MT-ND5 MT-ND6 MT3 MTBP MTFP1 MTMR6 MTTP MTUS1 MTX1 MTX2 MTX3 MXRA8 MYD88 MYLK MYO1C MYO6 MYO9B MYOF MYORG MYRIP MYT1 N4BP3 NAB1 NACC2 NADK NALCN NAP1L3 NAPB NBN NCALD NCAPD3 NCEH1 NCKAP1L NCKIPSD NCOA1 NCS1 NDP NDUFA10 NDUFA11 NDUFA12 NDUFA13 NDUFA2 NDUFA3 NDUFA5 NDUFA6 NDUFA7 NDUFA8 NDUFA9 NDUFAB1 NDUFAF2 NDUFAF3 NDUFAF4 NDUFAF5 NDUFB1 NDUFB10 NDUFB11 NDUFB2 NDUFB3 NDUFB4 NDUFB5 NDUFB6 NDUFB7 NDUFB8 NDUFB9 NDUFC1 NDUFC2 NDUFS1 NDUFS2 NDUFS3 NDUFS4 NDUFS5 NDUFS6 NDUFS7 NDUFS8 NDUFV1 NDUFV2 NDUFV3 NECAB1 NECAB2 NECAP1 NECAP2 NECTIN3 NEDD1 NEK4 NEK6 NEK7 NEMP1 NES NEURL1 NFATC2 NFIA NFIC NFKB1 NFKBIA NFKBIB NFS1 NFYB NFYC NGEF NHERF1 NIBAN2 NICOL1 NID1 NINJ1 NIP7 NIPAL2 NIPAL3 NIPBL NIPSNAP1 NKAP NLGN1 NLGN2 NLGN4X NLGN4Y NMI NMNAT1 NNT NOAZFP NOC3L NOG NOL10 NOP56 NOP58 NOS2 NOSIP NOTCH2 NOVA1 NPC1 NPC2 NPEPL1 NPL NPNT NPTN NPTX1 NPTX2 NPTXR NQO1 NR1D1 NRDE2 NRF1 NRN1 NRSN1 NRXN1 NRXN3 NSD1 NSD3 NSF NSG1 NSG2 NSL1 NSUN4 NSUN5 NT5DC1 NT5DC3 NT5M NTHL1 NTM NTN1 NTN3 NTNG1 NTNG2 NTRK2 NTRK3 NUAK1 NUBP2 NUCB2 NUCLEOLIN NUDC NUDT1 NUDT18 NUDT19 NUDT5 NUMA1 NUMBL NUP188 NUP210 NUP37 NUP58 NWD2 NXT1 NXT2 OBSL1 OCIAD2 OCLN OGDHL OGN OGT OLFM1 OLFM2 OLFM3 OLFML1 OLFML3 OPA1 OPA3 OPCML OPTN OR1M1 OSBPL10 OSBPL1A OSTM1 OXCT1 OXR1 OXSR1 P2RX4 PABPC1 PACS1 PACSIN1 PACSIN3 PADI2 PAFAH1B2 PAIP2 PAIP2B PALLD PAM PAM16 PANX2 PAPLN PAPOLA PAQR8 PARD3 PARP1 PARP2 PARVA PARVB PARVG PATJ PAXX PBXIP1 PCDH1 PCDH8 PCDHA6 PCDHA7 PCDHAC2 PCDHB5 PCDHGC5 PCLO PCNX2 PCOLCE PCP4 PCP4L1 PCSK1 PCYOX1L PDE2A PDE4A PDE4D PDE6D PDF PDGFA PDHA1 PDHB PDHX PDK1 PDK2 PDK3 PDLIM1 PDLIM3 PDLIM4 PDLIM5 PDS5A PDS5B PDZD2 PDZRN3 PECAM1 PET117 PEX14 PEX5L PF4 PF4V1 PFN1 PGAP1 PGGT1B PGLS PGM3 PGM5 PHACTR1 PHC2 PHF10 PHF24 PHGDH PHKG1 PHLDA1 PHLDB1 PHYHD1 PHYKPL PI16 PI4KA PIANP PIAS2 PICK1 PIGT PIP4K2B PIP5K1B PIP5K1C PIR PIRT PISD PITPNM2 PITPNM3 PKN2 PLA2G15 PLA2G4A PLBD1 PLCB1 PLCD1 PLCD3 PLCG2 PLCL2 PLEC PLEK PLEKHG5 PLEKHH3 PLEKHO2 PLOD1 PLOD2 PLOD3 PLP2 PLPP1 PLPP3 PLPPR2 PLPPR4 PLSCR4 PLTP PLXDC2 PLXNA1 PLXNA2 PLXNA3 PLXNA4 PLXNB1 PLXNB2 PLXNB3 PMM1 PMPCB PNCK PNN PNP PNPLA7 PODXL POGLUT3 POLA1 POLD1 POLR2G POLR2K POLR3C POLR3E POLR3GL PORCN POU2F1 POU3F3 PPAN PPBP PPEF1 PPFIA2 PPFIA3 PPFIBP2 PPIP5K1 PPM1H PPP1R12A PPP1R16B PPP1R37 PPP1R8 PPP1R9A PPP1R9B PPP2R1B PPP2R2A PPP2R5E PPP3CA PPP3CB PPP3CC PPP4R3A PPT1 PRAG1 PRCP PRDX1 PRDX4 PRDX6 PRELP PRKAA1 PRKAB2 PRKAR1A PRKCE PRKCG PRKCH PRKCI PRKD3 PRKG1 PRKG2 PRKRIP1 PRMT3 PRMT8 PRPF18 PRPF38B PRPH PRR7 PRRT1 PRRT2 PRRT3 PRXL2B PSAT1 PSD PSD2 PSD3 PSMA1 PSMA3 PSMA4 PSMA6 PSMB5 PSMB8 PSMB9 PSMD9 PTBP1 PTBP3 PTER PTGES2 PTGIS PTGS1 PTK2B PTMA PTPN2 PTPN5 PTPN6 PTPN9 PTPRC PTPRM PTPRN PTPRN2 PTPRT PTTG1IP PUS1 PUS7 PXDC1 PYCARD PYDC1 PYGM PZP QKI QPRT R3HDM2 RAB11FIP2 RAB15 RAB19 RAB24 RAB34 RAB37 RAB3A RAB3B RAB3C RAB3D RAB3GAP2 RAC1 RAC3 RAD1 RAD21 RAD50 RALY RAMP1 RANGRF RAPGEF3 RAPGEF4 RARRES2 RASAL2 RASAL3 RASGRF1 RBBP5 RBFOX2 RBM12 RBM22 RBM24 RBM41 RBPJ RCBTB2 RCC1 RCC2 RCOR1 RCOR3 RDH10 RDH14 RDX RECQL REEP1 REEP3 RELCH RELL2 RERG RFC4 RFC5 RFTN2 RFX1 RGCC RGS17 RGS4 RGS6 RGS7 RGS7BP RHOF RHPN2 RIF1 RILPL2 RIMBP2 RIMS1 RIMS2 RIMS4 RING1 RIOK3 RIOX2 RIPK1 RLBP1 RMND1 RNASE4 RNASE6 RND1 RND2 RNF10 RNF11 RNF113A RNF114 RNF130 RNF150 RNF213 RNH1 RNPS1 RO60 ROGDI RP2 RPA1 RPAP3 RPE RPH3A RPL9 RPN1 RPP40 RPRD1A RPRD1B RPS5 RPS6KA2 RPS6KA5 RRBP1 RSRC1 RSU1 RTF2 RTL6 RTN2 RTN4 RTN4RL1 RTN4RL2 RUFY3 S100A10 S100A11 S100A2 S100A4 S100A6 S100B S1PR3 SALL2 SAMD10 SAMM50 SAMSN1 SARS2 SASH1 SASH3 SATB2 SBDS SBSPON SCAF11 SCAI SCAMP1 SCAMP2 SCAMP5 SCARA3 SCD5 SCG2 SCIN SCN1A SCN2A SCN3A SCN3B SCN7A SCN9A SCO1 SCO2 SCPEP1 SCRIB SDHA SDHAF2 SDHAF4 SDHB SDHC SDHD SEC14L2 SEC14L5 SELENOP SELENOS SEMA4D SEPTIN10 SEPTIN5 SERAC1 SERF2 SERPINC1 SERPINH1 SETD7 SEZ6L SFRP1 SFT2D2 SFXN1 SFXN3 SGCB SGCE SGIP1 SGPL1 SGSM1 SH2D3C SH2D4A SH2D5 SH3BP2 SH3GL1 SH3GL2 SH3GLB2 SH3PXD2B SHANK2 SHANK3 SHC2 SHC3 SHD SHISA6 SHISA7 SHISA8 SIAE SIPA1 SIPA1L1 SIRAL2 SIRPA SIRPB1 SKAP2 SKI SLC12A5 SLC12A6 SLC13A5 SLC16A7 SLC17A7 SLC19A3 SLC1A1 SLC1A2 SLC20A2 SLC23A2 SLC24A4 SLC25A11 SLC25A12 SLC25A14 SLC25A16 SLC25A17 SLC25A22 SLC25A23 SLC25A25 SLC25A26 SLC25A27 SLC25A3 SLC25A31 SLC25A36 SLC25A4 SLC25A40 SLC25A44 SLC25A46 SLC25A5 SLC25A51 SLC27A4 SLC2A3 SLC30A3 SLC30A9 SLC35A4 SLC37A4 SLC38A3 SLC39A10 SLC39A11 SLC39A12 SLC39A14 SLC39A6 SLC39A7 SLC43A2 SLC43A3 SLC46A1 SLC4A10 SLC4A7 SLC4A8 SLC5A3 SLC67A1 SLC6A11 SLC6A13 SLC6A17 SLC6A7 SLC7A11 SLC7A6OS SLC7A8 SLC8A1 SLC8A2 SLC9A1 SLC9A9 SLIRP SLIT3 SLITRK4 SLITRK5 SMAD1 SMAP1 SMARCC1 SMC1A SMC3 SMC6 SMCR8 SMIM18 SMIM20 SMIM24 SMOC1 SMOX SMPD3 SMTN SNAP25 SNAP91 SNCA SNCB SNCG SNF8 SNPH SNRPB SNRPE SNRPG SNTA1 SNTB2 SNUPN SNX10 SNX17 SNX24 SNX32 SOAT1 SOD3 SORCS1 SORCS3 SOX10 SOX2 SOX5 SP100 SP4 SPA17 SPARC SPAST SPATA2 SPATA2L SPATA7 SPATS2L SPG7 SPINT2 SPOCK2 SPOCK3 SPRED3 SQOR SQSTM1 SRI SRSF1 SRSF10 SSBP1 SSBP3 SSC5D SST ST7 STAB1 STAG1 STAG2 STARD10 STARD7 STAT4 STAT6 STEAP2 STEAP3 STEEP1 STIM2 STK32C STK33 STK36 STK39 STMN3 STON2 STRADA STRN STS STT3A STUM STX1A STX1B STX2 STX3 STXBP1 STXBP2 STXBP5 STXBP5L SUCLA2 SUCLG1 SULF2 SURF6 SV2A SV2B SV2C SVIL SVOP SYK SYN1 SYN2 SYNE1 SYNGAP1 SYNGR1 SYNGR3 SYNJ1 SYNM SYNPO SYP SYPL1 SYT1 SYT12 SYT17 SYT2 SYT3 SYT7 SYTL4 TAB2 TAF4 TAF5 TAFA1 TAGLN3 TALDO1 TAOK1 TAOK2 TAP1 TAPBP TARDBP TAX1BP3 TBC1D20 TBC1D22A TBC1D24 TBC1D25 TBC1D30 TBL1X TBL1XR1 TBXAS1 TCEA1 TCHP TENM2 TENM3 TEP1 TERF2IP TESPA1 TEX10 TFG TGFB1I1 TGFB2 TGFBI THNSL2 THOC2 THRB THY1 THYN1 TICAM1 TIMCC TIMM10 TIMM10B TIMM13 TIMM17A TIMM17B TIMM22 TIMM29 TIMM50 TIMM8A TIMP1 TIMP2 TIMP3 TJP2 TKT TM2D1 TMBIM6 TMCC2 TMED10 TMEM108 TMEM11 TMEM121B TMEM126A TMEM127 TMEM129 TMEM132A TMEM132B TMEM132D TMEM143 TMEM160 TMEM163 TMEM168 TMEM177 TMEM178A TMEM178B TMEM186 TMEM47 TMEM65 TMEM67 TMEM70 TMEM87B TMPRSS5 TMX1 TMX3 TMX4 TNFAIP2 TNFAIP8 TNFRSF21 TNIP2 TNS2 TNS3 TNXB TOM1L2 TOMM22 TOMM34 TOMM40L TOMM5 TOMM70 TPGS2 TPM2 TPP1 TPPP TPPP3 TRADD TRAF1 TREM2 TRHDE TRIM22 TRIM25 TRIM32 TRIM36 TRIM39 TRIM47 TRIO TRIP10 TRIP6 TRMT5 TRO TRPC4 TRPM1 TSC22D4 TSLIG2 TSPAN13 TSPAN14 TSPAN5 TSPAN6 TSPAN7 TSPO TST TTC19 TTC39C TTC7B TTC9B TTLL12 TTPAL TTR TTYH1 TTYH3 TUBA3C TUBA4A TUBA4B TUBA8 TUBB3 TUBB4A TUBG1 TUBG2 TUSC3 TXLNG TXNL4B TYMP UBE2D2 UBE2H UBE2I UBL5 UBR2 UBR7 UGCG UIMC1 ULK1 UNC13A UNC13C UNC13D UNC5A UNC5D UPF1 UPF2 UPF3B UQCC2 UQCR10 UQCRB UQCRC1 UQCRC2 UQCRFS1 UQCRH UQCRQ USP22 USP24 USP31 UTP18 UTRN VAMP1 VAMP5 VAMP8 VASN VASP VAT1 VAV1 VAV2 VAV3 VCAN VCP VCPKMT VDAC1 VDAC2 VDAC3 VEZF1 VGF VIM VPS26A VPS50 VSIG4 VWA5A VWA5B2 VWA7 VWC2 VWC2L WASF1 WASF3 WASL WBP2 WBP4 WDR12 WDR41 WDR47 WDR7 WDR74 WDR82 WFS1 WIPF3 WLS WNT5B WRAP73 XPA XPC YAP1 YARS2 YBX1 YBX3 YEATS4 YIPF6 YJEFN3 YJU2B YPEL5 YY1 ZBED8 ZBTB20 ZC3H11A ZC3H14 ZCCHC24 ZCCHC3 ZDBF2 ZDHHC5 ZDHHC8 ZFAND1 ZFP36L1 ZHX2 ZKSCAN1 ZMYND11 ZNF207 ZNF22 ZNF24 ZNF365 ZNF407 ZNF512 ZNF646 ZNF706 ZNF740 ZYG11B

Column: media-1.xlsx-DAPs-Gene_Name_4
Genes (1530): AADAT AAK1 AARS2 ABCA8 ABHD12 ABHD16A ABLIM1 ABLIM2 ABR ACACA ACAD9 ACIN1 ACO1 ACO2 ACOT7 ACSL3 ACSL4 ACSL6 ACTN1 ACTN2 ACTN4 ACTR3B ACVR1C ADAM11 ADCY1 ADCYAP1R1 ADD3 ADGRB1 ADH5 ADIRF ADK AFAP1 AFF4 AFG1L AFG3L2 AGAP2 AGK AGRN AGT AHNAK AIFM1 AIFM3 AIP AJM1 AK1 AKAP17A AKAP5 AKR1B1 AKR7A2 AKR7A3 AKT3 ALAD ALCAM ALDH1L1 ALDH5A1 ALDH9A1 ALOX5 ALPL AMER2 AMPD2 ANAPC1 ANK2 ANK3 ANKMY2 ANKRD24 ANKRD28 ANKS1B ANO6 ANP32A ANP32B ANXA1 ANXA2 ANXA4 ANXA5 AP1B1 AP2A1 AP2A2 AP2B1 AP2M1 AP2S1 AP3B2 AP3D1 AP3M2 APAF1 APBA2 APBB1IP APCS APLP1 APOD APOE APOL2 APOO APP AQP4 ARC ARF5 ARFGAP1 ARFGEF2 ARHGAP23 ARHGAP26 ARHGAP39 ARHGAP44 ARHGEF2 ARHGEF7 ARL3 ARL6IP4 ARPC5 ARRB1 ASAH1 ASAP1 ASAP2 ASCC3 ASNS ASNSD1 ASS1 ASTN1 ASTN2 ATAD1 ATAD3A ATCAY ATL1 ATL2 ATP1A1 ATP1A2 ATP1A3 ATP1B1 ATP1B2 ATP2A1 ATP2A2 ATP2B1 ATP2B2 ATP2B3 ATP2C1 ATP5F1A ATP5MF ATP5MJ ATP5PB ATP5PO ATP6AP2 ATP6V0A1 ATP6V0D1 ATP6V1A ATP6V1B2 ATP6V1C1 ATP6V1D ATP6V1E1 ATP6V1F ATP6V1H ATPAF1 AUH AVEN AVL9 B2M BACE1 BAG3 BAG5 BAG6 BAIAP2 BAIAP3 BBOX1 BBS9 BCAP29 BCAS3 BCAT1 BCL2L2 BCLAF1 BDH1 BDH2 BEGAIN BLOC1S1 BLVRB BNIP3 BPHL BPNT1 BPNT2 BRAF BRINP1 BRK1 BRSK1 BRSK2 BSCL2 BSN C11orf68 C12orf57 C1QA C1QB C1QBP C1QC C1orf198 C2CD2L C2CD4C C4A C4B C6orf136 C9orf78 CA4 CABP1 CACHD1 CACNA1A CACNA1I CACNA2D1 CACNG2 CACNG3 CADM1 CADM2 CADM3 CADPS CADPS2 CALCOCO1 CAMK1 CAMK1D CAMK2A CAMK4 CAMKK1 CAMKK2 CAMKMT CAMSAP1 CAMSAP3 CAP1 CAP2 CAPG CAPN2 CAPNS1 CAPS CAPZB CARHSP1 CARM1 CASKIN1 CAST CBLN4 CBR3 CBX5 CCDC124 CCDC136 CCDC177 CCDC9 CCDC92 CCNY CCT5 CD109 CD200 CD2AP CD44 CD47 CD99 CDC42 CDC42BPA CDC42BPB CDH10 CDH2 CDH20 CDH8 CDH9 CDK14 CDKN1B CELF2 CEND1 CEP170B CFDP1 CHCHD3 CHCHD6 CHERP CHGA CHID1 CHMP4A CHMP7 CHP1 CISD1 CIT CKMT1A CLDN10 CLIC1 CLIP1 CLNS1A CLPTM1 CLTB CLTC CLU CMBL CNDP1 CNDP2 CNKSR3 CNN2 CNN3 CNNM2 CNNM4 CNTN1 CNTNAP2 COA3 COA7 COL25A1 COMT COPB2 COPRS COPS3 COPS4 COQ10B CORO1A CORO1C CORO2B COTL1 COX18 COX4I1 COX5A COX6B1 COX6C COX7A2 COX7A2L COX7C COXFA4 CPLX1 CPLX2 CPNE3 CPNE4 CPNE5 CPNE6 CRACDL CRELD1 CRIP2 CRK CRMP1 CROCC CRYL1 CS CSDE1 CSK CSNK1A1 CSNK1D CSNK1G3 CSNK2A1 CSRP1 CSTB CTBP1 CTHRC1 CTNND1 CTSZ CUL2 CUL3 CYC1 CYCS CYGB CYP4X1 CYP51A1 CYRIA CYRIB CYTH3 CZIB DAG1 DAGLA DARS1 DBI DBN1 DBT DCLK1 DCPS DDAH1 DDAH2 DDHD1 DDX17 DDX23 DEK DENND1A DFFA DGKB DGKG DGKH DGKI DGKZ DHRS7B DHX16 DHX36 DHX38 DIRAS1 DIRAS2 DKK3 DLAT DLD DLG3 DLG4 DLGAP1 DLGAP2 DLGAP3 DLGAP4 DMTN DMXL2 DNAJB11 DNAJB4 DNAJC11 DNAJC12 DNAJC19 DNAJC5 DNAJC6 DNM1 DNM1L DNM3 DOC2A DOC2B DOCK2 DOCK3 DPM1 DPM3 DPP6 DPYSL3 DPYSL4 DSTN DTNA DTNBP1 DUSP23 DUSP3 DYNC1I2 DYNC1LI1 DYNLL2 EARS2 EDF1 EEA1 EEF1A1 EEF1G EFNA3 EFR3B EHBP1 EHD3 EIF2B4 ELAPOR1 ELAVL2 ELMOD1 ELOVL4 EML3 EML6 ENO1 ENO3 ENSA ENTPD2 EPB41L1 EPB41L2 EPB41L3 EPHA3 EPHA4 EPHB6 EPHX1 EPHX4 EPN1 EPRS1 EPS15 EPS8L2 ERLEC1 ERLIN2 ESD ESYT2 ETF1 EVI5L EXOC2 EXOSC6 EZR FABP5 FABP7 FAH FAHD1 FAM107A FAM131B FAM162A FAM171A2 FAM185A FARSA FARSB FBLN1 FBP1 FBXL16 FBXL18 FBXO41 FCGBP FECH FERMT2 FERMT3 FGF1 FGF12 FHL1 FIBP FIS1 FKBP8 FLNB FLNC FLT1 FN3KRP FNTA FNTB FOXO1 FOXRED1 FRRS1L FSD1 FUBP3 FUNDC2 FXR2 FXYD7 GAB1 GABBR1 GABBR2 GABRA1 GABRB1 GABRB2 GABRB3 GABRG2 GALM GALT GAP43 GAPDH GAS7 GATM GBA2 GCLM GDAP1 GDAP1L1 GDPD1 GFAP GFM1 GFOD1 GFRA2 GGA3 GGT7 GJA1 GJB6 GK GLDC GLOD4 GLS GLS2 GLUD1 GLUL GLYR1 GM2A GMPPA GMPR GMPS GNAI1 GNAO1 GNAQ GNAZ GNB5 GNG12 GNG3 GNL1 GNPDA1 GOPC GPC4 GPC5 GPD1 GPD2 GPHN GPNMB GPR158 GPR37 GRAMD2B GRB2 GRIA1 GRIA2 GRIA3 GRIA4 GRIN1 GRIN2A GRIPAP1 GRK5 GRM2 GRM3 GSK3A GSK3B GSN GSR GSTM2 GSTP1 GTF2I GUF1 GYG1 GYG2 H2AC21 H2AX H3-3A H4C1 HADHB HCLS1 HCN1 HDGF HECW2 HEPACAM HGF HGS HK1 HLA-A HLA-DRA HLA-DRB1 HLA-E HMGA1 HMGB1 HMGCS1 HMGN1 HMGN2 HMGN3 HMGN5 HMOX2 HNMT HNRNPA2B1 HNRNPF HNRNPH3 HNRNPM HOMER1 HOOK1 HOOK3 HPCA HPCAL1 HPRT1 HRAS HSDL2 HSPA12A HSPA13 HSPA4L HSPB1 HSPB2 HSPB6 HSPB8 HTRA1 HTT HVCN1 HYOU1 IARS1 IARS2 ICA1 ICAM1 IDH1 IDH2 IDH3A IDH3B IDH3G IFI16 IGBP1 IGFBP5 IGLON5 IGSF21 IGSF8 IGSF9B IK IL1RAPL1 ILK IMMT IQGAP1 IQGAP2 IQSEC1 IQSEC2 IQSEC3 IRGQ IRS1 ISCU ISOC1 ISYNA1 ITGA6 ITGA7 ITGAM ITGAV ITGAX ITGB1 ITGB2 ITGB4 ITPKA ITPKB ITPR1 ITPRID2 ITSN2 KALRN KATNAL1 KATNB1 KCNH1 KCNH5 KCNIP4 KCNJ4 KCNJ9 KCNMA1 KCTD12 KCTD6 KGD4 KHSRP KIAA0513 KIAA0930 KIAA1143 KIAA1549 KIAA1549L KIF21A KIF3A KIF5B KIF5C KLC2 KLK6 KNDC1 KRAS KTN1 L2HGDH LAMP1 LAMP2 LANCL2 LARP1 LARS1 LARS2 LCP1 LDHA LDHB LETM1 LETMD1 LGALS3 LGI4 LIMA1 LIN7C LINGO1 LMNA LMNB1 LMTK3 LONP1 LPCAT4 LPIN1 LRFN2 LRFN5 LRPPRC LRRC4B LRRC57 LRRC59 LRRC7 LRRC73 LRRC75A LRRC8B LRRFIP1 LRRFIP2 LRRTM3 LRRTM4 LSM12 LSM14A LSP1 LTA4H LUC7L2 LUC7L3 LYRM4 LZIC LZTS1 MADD MAGED2 MAGI2 MAGI3 MAOB MAP1B MAP1LC3A MAP3K10 MAP3K13 MAP4 MAP4K3 MAP6D1 MAP7 MAP7D1 MAPK1 MAPK10 MAPK3 MAPK8 MAPK8IP2 MAPK8IP3 MAPK9 MAPRE3 MAPT MARCKSL1 MARK1 MARK3 MARS2 MAST3 MAT2B MAVS MCAT MCTP1 MCU MDH2 MDK ME3 MECP2 MECR MEGF9 MFF MFN2 MGLL MGRN1 MGST3 MICALL2 MICOS10 MICU1 MIEF1 MIMS1 MIMS2 MLIP MLYCD MORF4L2 MPRIP MPST MPV17 MPZ MRPL15 MRPL2 MRPL28 MRPL39 MRPL48 MRPS15 MRPS16 MSN MT-ATP6 MT-CO2 MT-ND1 MT-ND2 MT-ND4 MT-ND5 MTAP MTCL3 MTDH MTFR1L MTHFD1L MTM1 MTMR9 MTSS1 MTX1 MTX2 MTX3 MYH7B MYLK MYO5A NAA25 NAGK NAPA NAPB NAPG NBEA NCALD NCAN NCEH1 NCK2 NCKAP1 NCKAP1L NCKIPSD NCS1 NDE1 NDEL1 NDUFA1 NDUFA10 NDUFA11 NDUFA12 NDUFA13 NDUFA2 NDUFA3 NDUFA5 NDUFA6 NDUFA7 NDUFA8 NDUFA9 NDUFAB1 NDUFAF4 NDUFAF5 NDUFAF7 NDUFB1 NDUFB10 NDUFB11 NDUFB3 NDUFB4 NDUFB5 NDUFB6 NDUFB7 NDUFB8 NDUFB9 NDUFC1 NDUFC2 NDUFS1 NDUFS2 NDUFS3 NDUFS4 NDUFS5 NDUFS6 NDUFS7 NDUFS8 NDUFV1 NDUFV2 NDUFV3 NEBL NECAB1 NECAP2 NEDD4L NEGR1 NES NF1 NFS1 NGEF NHERF1 NHLRC2 NIPSNAP1 NLGN2 NNT NOMO1 NPC2 NPEPL1 NPTN NPTX2 NPY NRBP1 NRIP2 NRN1 NRXN3 NSF NSFL1C NT5C NT5C3A NT5DC3 NTN1 NUAK1 NUDT14 NUDT21 NUDT3 NUMA1 NUMB NUMBL NUP54 NUTF2 NWD2 OAT ODR4 OGDH OGDHL OLFM1 OLFM2 OLFM3 OPA1 OPCML OPLAH OPTN OR1M1 OSBPL3 OSBPL6 OSBPL8 OSTM1 OTUB1 OTUD7A OXCT1 PACS1 PACSIN1 PADI2 PAFAH1B3 PAICS PAK1 PAK2 PAK4 PALLD PALM PALM2AKAP2 PALS1 PANK4 PARS2 PARVA PAWR PAXX PBLD PBXIP1 PCBD1 PCDH1 PCDH8 PCIF1 PCNP PCSK1 PCYOX1L PCYT1A PDCD6IP PDE12 PDE4A PDHA1 PDHB PDHX PDK3 PDLIM3 PDLIM4 PDLIM5 PDP1 PDS5B PDZD2 PEA15 PEBP1 PECR PEX5L PFKP PFN2 PGAM2 PGAM5 PGLS PGM1 PGM2 PGM3 PHACTR1 PHB1 PHB2 PHGDH PHPT1 PHYHIPL PI16 PI4KA PICK1 PIK3C3 PIK3R4 PIN1 PIP4K2B PIP4K2C PIP5K1C PITPNA PITPNM3 PITRM1 PLCB1 PLCD1 PLCD3 PLCL2 PLEC PLEKHA1 PLEKHA7 PLEKHO2 PLIN3 PLIN4 PLP2 PLSCR4 PLXDC2 PLXNA1 PLXNA2 PLXNA3 PLXNA4 PLXNB1 PMM1 PMPCA PMPCB PNPLA8 PPBP PPEF1 PPFIA2 PPFIA3 PPFIA4 PPIA PPID PPIP5K1 PPIP5K2 PPM1E PPM1H PPOX PPP1R16B PPP1R1B PPP1R7 PPP1R9A PPP1R9B PPP2CB PPP2R2C PPP2R5C PPP2R5E PPP3R1 PPP5C PPP6R2 PPT1 PRDX1 PRDX2 PRDX6 PREP PRKAB1 PRKAB2 PRKACA PRKCD PRKCE PRKG1 PRKRA PRMT8 PRPF38B PRRC1 PRRT2 PRRT3 PRUNE2 PRXL2A PSAP PSAT1 PSD3 PSMA4 PSMA5 PSMA7 PSMB1 PSMB10 PSMB6 PSMB7 PSMB8 PSMB9 PSMD10 PSMD9 PSME1 PSME2 PTAR1 PTBP1 PTER PTGDS PTGFRN PTGR1 PTGR2 PTGR3 PTK2B PTMA PTP4A3 PTPN11 PTPN5 PTPRD PTPRF PTPRS PTRH2 PTRHD1 PURA PURG PXN QKI R3HDM2 RAB11B RAB15 RAB18 RAB1A RAB24 RAB2A RAB35 RAB3A RAB3GAP1 RAB3GAP2 RABEP1 RAC1 RAC2 RALA RAP1GAP RAP2A RAPGEF2 RAPGEF4 RARRES2 RASA2 RASAL2 RASAL3 RASGRF1 RBBP4 RBCK1 RBKS RBM14 RBM22 RBM4 RBM4B RBSN RCC2 RELCH RELL1 RENBP RETREG2 RETREG3 RFTN1 RFTN2 RGCC RGS7 RGS7BP RHEB RIGI RIMBP2 RIMS1 RMND1 RNF14 RNMT RNPEP ROCK2 RPE RPH3A RPL10 RPL10A RPL13 RPL18A RPL21 RPL24 RPL3 RPL30 RPL32 RPL34 RPL36A RPL8 RPL9 RPRD1B RPS15 RPS17 RPS27A RPS3A RPS4X RPS6KA2 RPS6KA5 RPS8 RPS9 RRAGC RSU1 RTN3 RTN4 RUSF1 RUVBL1 RUVBL2 RYR2 S100A1 S100A10 S100A11 S100A16 S100A6 S100B SAMD14 SAMD9L SAMHD1 SAMM50 SARS2 SBF1 SCAI SCAMP1 SCAMP5 SCCPDH SCIN SCN1B SCN2A SCN2B SCN3A SCN3B SCN8A SCRIB SCRN1 SCRN3 SDC2 SDC4 SDHA SDHAF2 SDHB SEC11C SEC14L2 SEC24A SEC61A2 SELENBP1 SEMA4C SEPTIN10 SEPTIN5 SEPTIN6 SEPTIN7 SERBP1 SERF2 SERPINB1 SF1 SF3B2 SFRP1 SFXN1 SFXN3 SGIP1 SGTB SH3BGRL SH3BGRL2 SH3GLB2 SH3PXD2A SHANK2 SHC3 SHISA7 SHMT1 SIPA1L1 SIRT5 SLC12A4 SLC12A5 SLC12A6 SLC16A7 SLC17A7 SLC1A1 SLC1A2 SLC24A2 SLC25A10 SLC25A11 SLC25A12 SLC25A14 SLC25A19 SLC25A22 SLC25A23 SLC25A27 SLC25A3 SLC25A4 SLC25A46 SLC25A5 SLC27A4 SLC2A3 SLC30A3 SLC39A10 SLC43A2 SLC4A10 SLC4A8 SLC6A7 SLC6A9 SLC7A5 SLC8A1 SLC8A2 SLC8A3 SLIRP SLIT2 SLITRK4 SLITRK5 SLK SMAD2 SMAD4 SMAD9 SMAP1 SMAP2 SMARCC2 SMARCD2 SMARCD3 SMC1A SMC3 SMCR8 SMN1 SMOC1 SMPD3 SMU1 SMYD5 SNAP23 SNAP25 SNAP91 SNPH SNRPF SNTA1 SNTB1 SNX15 SNX2 SNX30 SNX32 SNX4 SOD1 SOD3 SORBS3 SORD SPARC SPCS2 SPECC1L SPEN SPG7 SPOCK2 SPON1 SPP1 SPTBN2 SPTBN4 SQSTM1 SRGAP3 SRP9 SRPK2 SRRT SSX2IP STAM STAT6 STEAP2 STIP1 STK10 STK11 STMN2 STRADA STRAP STX1A STX1B STXBP1 STXBP5L SUCLA2 SUCLG1 SUCLG2 SV2A SV2B SVOP SWAP70 SYNE1 SYNGAP1 SYNGR1 SYNGR3 SYNJ1 SYNM SYNPO SYP SYT1 SYT12 SYT3 SYT5 SYT7 SYTL4 TAC3 TACC2 TAGLN3 TAMALIN TAMM41 TANC2 TAOK1 TAOK2 TAX1BP1 TAX1BP3 TBC1D10B TBC1D8B TBCA TBCB TBK1 TCEAL7 TCP11L1 TDRD7 TESC TFE3 TFRC THTPA THY1 THYN1 TIMM13 TIMM21 TIMM44 TIMM50 TIMP2 TJAP1 TJP1 TJP2 TKT TLN1 TLN2 TMA7 TMEM126A TMEM132B TMEM143 TMEM163 TMEM222 TMEM47 TMEM65 TMEM70 TMEM74B TMLHE TMOD3 TMPO TMX1 TMX3 TMX4 TNS1 TNS3 TOLLIP TOMM20 TOMM22 TOMM40 TOMM5 TPBG TPD52L1 TPD52L2 TPM3 TPP1 TPP2 TPPP3 TPT1 TRAF2 TRAPPC11 TRAPPC4 TRAPPC6B TRIM3 TRIM36 TRIM56 TRIM9 TRIO TRIP6 TRIR TSC1 TSFM TSPO TTC19 TTC21B TTC7B TTC9B TTL TTPAL TTYH3 TUBAL3 TUBB TUBB1 TUBB3 TUBB6 TUFM TWF2 TXNRD1 TYROBP UBE2E2 UBE2I UBE2V2 UBE3A UBR3 UBTF UBXN6 UFC1 UFD1 UGGT1 UGP2 UNC13A UNC5A UNC5D UNC93B1 UQCR11 UQCRB UQCRC1 UQCRC2 UQCRFS1 UQCRH UQCRQ USP32 USP4 USP7 UTRN VAPA VAPB VASP VAT1 VAT1L VCAN VDAC1 VDAC2 VDAC3 VGF VIM VLDLR VPS13A VPS8 VSNL1 VTA1 VWC2 VWC2L WAC WASF1 WASF2 WBP2 WDR17 WDR47 WDR7 WFS1 WNK2 YAF2 YARS2 YBX1 YJU2 ZFR ZNF787
